Gene lists read by software from the paper's tables and supplementary files (Rummagene). Names were converted to human gene symbols, whatever the organism studied; row order is not kept.

Genes (6): CR1 CR2 CXCL13 FCER2 FDCSP SRGN
Column: oncotarget-08-16463.nxml--Marker
Caption: CXCL13, CD**2**  Sensitivity, specificity, area under the curve (AUC) and significance p-value of FDC markersCXCL13CD21CD35FDCSPSRGNClusterinCD23PodoplaninClaudin4

Paper: PMC5369977
